Gene lists read by software from the paper's tables and supplementary files (Rummagene). Names were converted to human gene symbols, whatever the organism studied; row order is not kept.

Genes (14): KIF1B DOCK8 OCA2 F2R COPZ1 DNM3 BRD3 RNF145 BRF1 FAR2 JMJD1C CFAP251 TMCC2 ARHGEF3
Column: ijgm-16-515.nxml--Nearest_Gene
Caption: effect sizes (β), standard errors (SE) and P values were recorded and shown in **Table 2**  Characteristics of the SNPs Associated with Mean Platelet Volume and Risk of Deep Vein ThrombosisPRNF145DOCK8COPZ1DNM3BRD3ARHGEF3CD9, VWFTMCC2FAR2F2RATP5F1B, PTGES3BRF1CTSZ, TUBB1SIRPA, PDYN-AS1JMJD1CGRTP1, GRTP1-AS1CFAP251RNU4-34P, RPL35AP35KIF1B

Paper: PMC9922513
